Paper: PMC11701433
Gene lists read by software from the paper's tables and supplementary files (Rummagene). Names were converted to human gene symbols, whatever the organism studied; row order is not kept.

Column: ccr-24-1594_supplementary_data1_suppds1.pdf-5-Parameter
Genes (8): CALR, CD44, CD8A, GZMB, HAVCR2, HNF1A, PTPRC, SELL
